Paper: PMC4428482
Source: Rummagene, which extracts columns of genes from supplementary tables. Genes are given as human symbols even where the study used another organism, and not in the table's order.

Column: fmolb-01-00021.nxml--Other_Name
Caption: functions of other chaperones in the muscle (Balch et al., 2008; Sawyer et al., 20**1**)  List of C. elegans chaperones and their associated phenotypesTRiC/CCTHsp60Hsp10Hsc70BIPSTCHMortalinHsp70AuxilinSEC63RME8BAG1BAG2GrpEHsp110Hsp90GRP94mtHsp90AHA1HOP/STI1P23FKBPCDC37CHIPPP5SGTUNC45TOM70ST13AIP1TTC1RAPAP3TTC4CNS1
Genes (17): PTGES3, SEC63, GRPEL1, HSP90AA1, STUB1, CDC37, TTC1, HSPA13, DNAJC13, BAG2, TTC4, BAG1, AHSA1, SGTA, UNC45B, ST13, HSP90B1
